Paper: PMC11987294
Source: Rummagene, which extracts columns of genes from supplementary tables. Genes are given as human symbols even where the study used another organism, and not in the table's order.

Column: 13044_2025_230_MOESM2_ESM.docx-0-Gene
Genes (42): ADRA1A, ATM, BRAF, BRCA1, CDKN1B, CHEK2, CTLA4, CTNNB1, CXCR6, EGFR, ERCC2, F9, FN1, HABP2, HRAS, IL22RA1, IL27, KIDINS220, KRAS, LIG4, MTHFR, MUSK, NBN, NKX2-1, NRAS, P2RX2, PDGFRB, PIK3CA, PTCH1, PTPRJ, RAD52, RBMS1, RET, SERPINA5, SLC22A3, SRRM2, TAS2R4, TLR10, TP53, TSHR, XRCC1, XRCC3

Column: 13044_2025_230_MOESM13_ESM.xlsx-4a_Human-Supplementary_table_4a_Significant_transcription_factors_TFs_and_kinases_of_human_transcriptomic_dataset_associated_with_PTC_Adj_P-value_0_05
Genes (45): ATF2, BCLAF1, BRCA1, CEBPD, CHD1, CREB1, CTCF, E2F1, EGR1, ELF1, ESR1, FOS, FOXA1, FOXP2, GABPA, GATA1, IRF1, IRF3, KAT2A, MYC, NELFE, NFE2L2, NFYB, NR2C2, NRF1, PBX3, PML, PPARD, RCOR1, SIN3A, SMC3, SOX2, SP2, SPI1, STAT3, TAF1, TCF3, UBTF, USF1, USF2, YY1, ZBTB33, ZBTB7A, ZMIZ1, ZNF384

Column: 13044_2025_230_MOESM13_ESM.xlsx-4a_Human-Unnamed_2
Genes (88): ABL1, AKT1, ATM, ATR, AURKB, BRD2, CAMK2D, CAMK4, CCND1, CDK1, CDK2, CDK3, CDK4, CDK5, CDK6, CDK7, CDK8, CDK9, CDKN1B, CHEK1, CHEK2, CHUK, CSNK1A1, CSNK1E, CSNK2A1, CSNK2A2, DYRK2, EGFR, ERBB2, FRK, FYN, GSK3A, GSK3B, HASPIN, HIPK2, HSPB8, IKBKB, INSR, JAK1, JAK2, KRIT1, LYN, MAP2K1, MAP2K2, MAP2K3, MAP3K20, MAP3K7, MAP3K8, MAPK1, MAPK10, MAPK11, MAPK12, MAPK14, MAPK3, MAPK7, MAPK8, MAPK9, MELK, MOK, PAK1, PAK2, PBK, PCNA, PIM1, PLK1, PLK3, PRKAA1, PRKACA, PRKCA, PRKCB, PRKCD, PRKCI, PRKCZ, PRKD1, PRKDC, RAF1, RET, RPS6KA1, RPS6KA2, RPS6KA3, RPS6KA4, RPS6KA5, SRC, STRADA, TGFBR2, TGM2, TRIM33, VRK1

Column: 13044_2025_230_MOESM13_ESM.xlsx-4a_Human-Unnamed_4
Genes (21): AR, CTCF, ESR1, EZH2, FOXA1, GATA1, GATA2, NANOG, NFE2L2, POU5F1, PPARD, PPARG, REST, SALL4, SMAD4, SMC3, SOX2, SUZ12, TCF3, TP53, TRIM28

Column: 13044_2025_230_MOESM13_ESM.xlsx-4a_Human-Unnamed_6
Genes (85): ABL1, ACVR2B, AKT1, AKT2, ATM, AURKA, AXL, BRD2, CAMK2A, CAMK2D, CAMK4, CDK1, CDK2, CDK3, CDK4, CDK5, CDK6, CDK7, CDK8, CDK9, CHEK1, CHEK2, CHUK, CSNK1E, CSNK2A1, CSNK2A2, DYRK1B, DYRK2, EGFR, EPHA8, ERBB2, FER, FOXO3, GSK3A, GSK3B, HIPK2, IKBKB, IKBKE, ILK, MAP2K1, MAP2K3, MAP2K4, MAP3K7, MAPK1, MAPK10, MAPK11, MAPK14, MAPK3, MAPK8, MAPK9, MARK2, MELK, MERTK, MOK, MTOR, NLK, PAK2, PAK5, PIKFYVE, PIM1, PIM2, PIM3, PKD1, PRKAA1, PRKACA, PRKACB, PRKCA, PRKCB, PRKCD, PRKCI, PRKCZ, PRKD1, PRKDC, RAF1, ROR1, RPS6KA1, RPS6KA3, SRC, STRADA, TBK1, TGFBR1, TGFBR2, TNK2, TRIM33, UHMK1

Column: 13044_2025_230_MOESM13_ESM.xlsx-4a_Human-Unnamed_8
Genes (25): AR, CEBPB, E2F1, ESR1, EZH2, FOXA2, FOXP2, GATA1, GATA2, KLF4, NFE2L2, POU5F1, PPARD, RUNX1, SALL4, SMAD4, SOX2, SUZ12, TCF3, TP53, TP63, TRIM28, UBTF, ZBTB7A, ZEB1

Column: 13044_2025_230_MOESM13_ESM.xlsx-4a_Human-Unnamed_10
Genes (97): ABL1, ACVR2B, AKT1, AKT2, ALK, ATM, ATR, AURKA, AURKB, AXL, BAZ1B, BMPR1B, BTK, CAMK2D, CDK1, CDK2, CDK3, CDK4, CDK5, CDK6, CDK7, CDK8, CDK9, CHEK1, CHEK2, CHUK, CSNK1A1, CSNK1D, CSNK1E, CSNK2A1, CSNK2A2, DYRK1A, DYRK2, EGFR, EIF2AK2, ERBB2, FOXO3, FYN, GRK2, GSK3A, GSK3B, HIPK2, IKBKB, IKBKE, LYN, MAP2K1, MAP2K3, MAP2K4, MAP3K5, MAP3K7, MAPK1, MAPK10, MAPK11, MAPK14, MAPK3, MAPK8, MAPK9, MAPKAPK2, MAPKAPK5, MARK2, MELK, MTOR, NLK, PIKFYVE, PIM1, PIM3, PKD1, PKMYT1, PLK1, PLK3, PRKAA1, PRKAA2, PRKACA, PRKCA, PRKCB, PRKCD, PRKCZ, PRKDC, PRKG1, RAF1, RET, RIPK1, RPS6KA1, RPS6KA3, RPS6KA5, RPS6KB1, SGK1, SRC, STK11, STRADA, TBK1, TGFBR1, TGFBR2, TNK2, TRIM33, TTK, UHMK1

Column: 13044_2025_230_MOESM13_ESM.xlsx-4a_Human-Unnamed_12
Genes (14): ESR1, GATA1, GATA2, NANOG, NELFE, NFE2L2, RUNX1, SALL4, SOX2, SUZ12, TCF3, TP53, TRIM28, ZBTB7A

Column: 13044_2025_230_MOESM13_ESM.xlsx-4a_Human-Unnamed_14
Genes (106): ABL1, AKT1, AKT2, ALK, ATM, ATR, AURKA, AURKB, AXL, BAZ1B, BTK, CAMK2A, CAMK4, CDK1, CDK2, CDK3, CDK4, CDK5, CDK6, CDK7, CDK8, CDK9, CHEK1, CHEK2, CHUK, CSK, CSNK1A1, CSNK1D, CSNK1E, CSNK2A1, CSNK2A2, DAPK3, DYRK1B, DYRK2, EEF2K, EGFR, EIF2AK2, EPHB1, ERBB2, FOXO3, GSK3B, HIPK2, IKBKB, IKBKE, INSR, KIT, LATS2, LRRK2, LYN, MAP2K1, MAP2K4, MAP3K20, MAP3K5, MAP3K7, MAP3K8, MAPK1, MAPK10, MAPK11, MAPK13, MAPK14, MAPK15, MAPK3, MAPK7, MAPK8, MAPK9, MAPKAPK2, MAPKAPK5, MARK2, MERTK, MTOR, NUAK1, PAK5, PIKFYVE, PIM1, PIM2, PIM3, PKD1, PKMYT1, PLK1, PLK3, PRKAA1, PRKAA2, PRKACA, PRKCA, PRKCB, PRKCD, PRKCZ, PRKD1, PRKD2, PRKDC, RAF1, RET, RIPK1, RPS6KA1, RPS6KA3, RPS6KA5, RPS6KB1, RPS6KB2, SIK1, SRC, STK4, TBK1, TGFBR2, TNK2, TTK, VRK1

Column: 13044_2025_230_MOESM13_ESM.xlsx-4b_Cell_line-Unnamed_2
Genes (54): ABL1, AKT1, ATM, ATR, AURKB, CAMK4, CDK1, CDK2, CDK3, CDK4, CDK5, CHEK1, CHEK2, CSNK1A1, CSNK1E, CSNK2A1, CSNK2A2, DYRK3, EGFR, GSK3B, HASPIN, HIPK1, HIPK2, JAK1, LCK, LYN, MAP3K20, MAPK1, MAPK11, MAPK14, MAPK3, MAPK8, MAPK9, MAPKAPK2, PBK, PIM1, PIM2, PRKACA, PRKCA, PRKCD, PRKCQ, PRKDC, RAF1, RPS6KA1, RPS6KA2, RPS6KA3, RPS6KA4, RPS6KA5, SRC, TGFBR2, TGM2, TLK1, TSSK4, VRK1

Column: 13044_2025_230_MOESM13_ESM.xlsx-4c_mice_model-Unnamed_2
Genes (104): ABL1, ABL2, AKT1, AKT2, ATM, ATR, AURKA, AURKB, BRD2, CAMK2A, CAMK4, CCND1, CDK1, CDK2, CDK3, CDK4, CDK5, CDK6, CDK7, CDK8, CDK9, CDKN1B, CHEK1, CHEK2, CHUK, CSNK1A1, CSNK1E, CSNK2A1, CSNK2A2, DYRK2, EGFR, EPHA8, EPHB3, FOXO3, FRK, FYN, GRK2, GSK3A, GSK3B, HASPIN, HCK, HIPK2, HSPB8, INSR, JAK1, JAK2, KRIT1, LCK, LYN, MAP2K1, MAP2K2, MAP2K3, MAP3K20, MAP3K8, MAP4K4, MAPK1, MAPK10, MAPK11, MAPK12, MAPK14, MAPK3, MAPK7, MAPK8, MAPK9, MOK, MTOR, NTRK2, PAK1, PAK2, PBK, PCNA, PDK2, PIKFYVE, PIM1, PIM2, PLK1, PLK3, PRKAA1, PRKAB1, PRKACA, PRKCA, PRKCB, PRKCD, PRKCZ, PRKD1, PRKDC, RAD17, RAF1, RET, RPS6KA1, RPS6KA2, RPS6KA3, RPS6KA4, RPS6KA5, SRC, STK3, TGFBR2, TGM2, TLK1, TNK2, TSSK4, VRK1, WRNIP1, YES1

Column: 13044_2025_230_MOESM13_ESM.xlsx-4c_mice_model-Unnamed_4
Genes (60): AR, ATF2, BHLHE40, BRCA1, CEBPB, CEBPD, CHD1, CREB1, CTCF, E2F1, E2F6, EGR1, ELF1, ERG, ESR1, FOS, FOXP2, GABPA, GATA1, GATA2, IRF3, KLF4, MAX, MYC, NANOG, NELFE, NFE2L2, NFIC, NFYA, NFYB, NR2C2, NRF1, PBX3, PML, POU5F1, PPARD, PPARG, RCOR1, RFX5, RUNX1, SALL4, SIN3A, SMAD4, SOX2, SP1, SP2, SPI1, SRF, STAT3, TAF1, TCF3, TP53, TRIM28, UBTF, USF1, USF2, YY1, ZBTB7A, ZMIZ1, ZNF384

Column: 13044_2025_230_MOESM13_ESM.xlsx-4c_mice_model-Unnamed_6
Genes (115): ABL1, AKT1, AKT2, ATM, ATR, AURKA, AURKB, BRD2, CAMK2D, CAMK4, CCND1, CDC42BPG, CDK1, CDK16, CDK2, CDK3, CDK4, CDK5, CDK6, CDK7, CDK8, CDK9, CDKN1B, CHEK1, CHEK2, CHUK, CSNK1A1, CSNK1D, CSNK1E, CSNK2A1, CSNK2A2, DAPK3, DYRK1B, EGFR, EP400, EPHA8, EPHB3, EPHB4, ERBB2, ERCC3, FOXO3, GSK3A, GSK3B, GTF2H1, HASPIN, HIPK2, IKBKE, JAK2, LATS2, LYN, MAP2K1, MAP2K3, MAP3K20, MAP3K8, MAP4K4, MAPK1, MAPK10, MAPK11, MAPK12, MAPK14, MAPK3, MAPK8, MAPK9, MAPKAPK2, MELK, MOK, NEK2, NEK6, NPM1, PAK2, PBK, PCNA, PIKFYVE, PIM1, PIM2, PKMYT1, PLK1, PLK2, PLK3, PRKAA1, PRKAB1, PRKACA, PRKCA, PRKCB, PRKCD, PRKCE, PRKCH, PRKCI, PRKCZ, PRKD1, PRKDC, PRRT2, RAD17, RAF1, RET, RPS6KA1, RPS6KA2, RPS6KA3, RPS6KA4, RPS6KA5, RPS6KB1, SRC, STK11, STK3, STRADA, TBK1, TGFBR2, TGM2, TLK1, TNK2, TRIM33, TTK, VRK1, WEE1, WRNIP1
